Paper: PMC8863603
Gene lists read by software from the paper's tables and supplementary files (Rummagene). Names were converted to human gene symbols, whatever the organism studied; row order is not kept.

Column: DataSheet_1.docx-2-Gene
Caption: System, Applied Biosystems, Foster City, CA as previously described (35). Primers and probes ( **Supplemental Table 1**)  Click here for additional data file
Genes (5): MMP2, COL4A3, COL6A3, ELN, MMP9
